Paper: PMC10010999
Gene lists read by software from the paper's tables and supplementary files (Rummagene). Names were converted to human gene symbols, whatever the organism studied; row order is not kept.

Column: main.nxml--F_code; main.nxml--F_Code; main.nxml--Name
Caption: correlate with the formulation characteristics in accordance with the theoretical predictions as shown in **Table 4**  Statistical analysis of weight variation, Swelling index and extract content uniformityF1F2F3F4F5F6F7F8F9F10F11F12F13F14
Genes (10): F9, F5, F3, F8, F7, F11, F2, F10, ATP5PF, F12
